Source: Rummagene, which extracts columns of genes from supplementary tables. Genes are given as human symbols even where the study used another organism, and not in the table's order.

Genes (8): AXIN2 CTNNB1 AMER1 CHD8 APC MSH6 TP53 KRAS
Column: as9-6-e549-s001.pdf-3-Gene

Genes (8): TP53 GNAS BRAF KRAS APC FBXW7 ACVR2A PIK3CA
Column: as9-6-e549-s001.pdf-4-NRAS

Genes (10): GSK3B ARID1A ATM FZD10 CTNNB1 MSH6 DKK4 FBXW7 CHD8 PIK3CA
Column: as9-6-e549-s001.pdf-5-APC

Genes (12): GNAS AMER1 APC TP53 XAF1 FBXW7 PTEN TCF7L2 SMAD4 RNF43 PIK3CA KRAS
Column: as9-6-e549-s001.pdf-6-PTEN

Genes (9): AMER1 PIK3CA LRP5 APC ARID1A TP53 SOX9 KRAS PIF1
Column: as9-6-e549-s001.pdf-7-TP53

Genes (11): TP53 TCF7L2 PIK3CA BRAF CHD8 GNAS RNF43 KRAS ATM APC RBL1
Column: as9-6-e549-s001.pdf-9-Gene

Genes (12): NRAS PIK3CA SOX9 RNF43 AXIN2 KRAS ARID1A APC BRAF SMAD4 TP53 MLH1
Column: as9-6-e549-s001.pdf-10-ATM

Genes (12): KRAS PTEN GNAS MLH1 TP53 SOX9 CHD8 LRP5 TCF7L2 ATM PIK3CA CHD7
Column: as9-6-e549-s001.pdf-12-ATM

Genes (7): APC FBXW7 ACVR2A AMER1 BRAF KRAS TP53
Column: as9-6-e549-s001.pdf-13-APC

Paper: PMC11932597
